Gene lists read by software from the paper's tables and supplementary files (Rummagene). Names were converted to human gene symbols, whatever the organism studied; row order is not kept.

Genes (5): CCR1, CCR2, CCR3, CCR4, CCR5
Column: pone.0072321.nxml--Unnamed_0
Caption: chemotactic response. Data points are in triplicate. The number of experiments is indicated in **Table 1**  CCL18 inhibition of chemotactic responsesCCL3CCL5CCL2CCL13CCL11CCL15CCL26CCL17CCL22CCL3L1CCL4

Genes (11): CCL11, CCL13, CCL15, CCL17, CCL2, CCL22, CCL26, CCL3, CCL3L1, CCL4, CCL5
Column: pone.0072321.nxml--Unnamed_1

Paper: PMC3741163
